Gene lists read by software from the paper's tables and supplementary files (Rummagene). Names were converted to human gene symbols, whatever the organism studied; row order is not kept.

Genes (55): KRT1, KRT10, KRT12, KRT13, KRT14, KRT15, KRT16, KRT17, KRT18, KRT19, KRT2, KRT20, KRT222, KRT23, KRT24, KRT25, KRT26, KRT27, KRT28, KRT3, KRT31, KRT32, KRT33A, KRT33B, KRT34, KRT35, KRT36, KRT37, KRT38, KRT39, KRT4, KRT40, KRT5, KRT6A, KRT6B, KRT6C, KRT7, KRT71, KRT72, KRT73, KRT74, KRT75, KRT76, KRT77, KRT78, KRT79, KRT8, KRT80, KRT81, KRT82, KRT83, KRT84, KRT85, KRT86, KRT9
Column: srep26557-s2.xls-Table_S1-Table_S1_Expression_profiles_of_keratin_subtypes_in_HAM2_and_HAM3_cells
Caption: Supplementary Dataset

Genes (11): DSP, KRT14, KRT15, KRT16, KRT17, KRT18, KRT5, KRT6A, KRT6C, KRT76, KRT8
Column: srep26557-s2.xls-Table_S2-Unnamed_1
Caption: Supplementary Dataset

Paper: PMC4879633
